Paper: PMC12721125 (part 110 of 164)
Source: Rummagene, which extracts columns of genes from supplementary tables. Genes are given as human symbols even where the study used another organism, and not in the table's order.

Column: peerj-13-20467-s006.xlsx-c5_go_v2023_2_Hs_symbols-Unnamed_437
Genes (401): RAD1, USP28, DUOX2, FIZ1, MAG, EGFR, STAP1, PFDN4, GDPD5, PTPRZ1, OR7A5, TRAPPC2, RP1, SOD1, LIMCH1, KIF2A, NF1, PDXK, DNA2, FEZ2, NUDT7, MEAF6, SEPTIN4, NSMCE3, NSG1, OSBPL8, IL6, KIFC1, PYHIN1, PLK5, TAF11L9, SEPTIN8, PRM3, IL1R2, MACF1, EIF2B5, RAB3GAP1, RUNX2, MYBBP1A, NME2, HRAS, MIF, GPAT2, DTL, FANK1, ITGB3, HES1, SYNDIG1, ITCH, TNFSF11, LYL1, EIF4G2, TBC1D13, TREM2, EMD, ULK4, KAT2B, IFT140, KCNMB2, NRP1, RAB11FIP3, SLC35F6, LRP8, PPP1R1C, MRPS7, LTA, GPSM2, KLRK1, SPPL2A, NSUN3, TACR1, NTSR1, MMP14, WIPF2, NPR2, TRDN, TARM1, PALM, ZMYND11, SLC34A3, PTN, IRAG2, GPC1, THBS1, RYR2, IFNA14, PDE4B, ZGPAT, ING2, LOX, PBX1, VPS36, MEF2B, SLC30A2, SYT4, FOSL2, RIPK1, SNAI2, MYH10, PRKRA, THEMIS2, SMAD3, RNF13, HSP90AA1, EGLN1, DACH1, PNRC2, TIRAP, INCENP, YWHAE, PDPK1, SREBF2, TXNL4A, HIF3A, KGD4, MPC2, SSU72L3, OR5AU1, PPP1R3F, POU4F1, TUBB8, TMEM147, IRAK2, STAU1, LMTK2, TBC1D10C, MC4R, HOXC11, KLHL10, PLEKHG4, EIF3C, RETN, SPINT2, TPT1, PRDX2, SLC11A1, RYK, MLYCD, ISL1, PUM1, HERPUD1, SECISBP2, TRIAP1, LRRC8A, MASP1, ZCCHC4, PRICKLE1, GTF2H1, SRC, PPIP5K1, FGF18, TRAF4, RIDA, TLR1, HOXD8, SEC14L1, DUSP4, TMEM74, SYK, NKX2-8, PRSS57, SPHK2, FUT9, HOXD1, PI4KB, ETV3, SLC2A13, OVOL1, RNF185, DBI, GABRA3, OGG1, MAFB, IFNA1, FOLR1, KRTAP23-1, SDHC, FGF20, REG3A, MMP12, OMA1, GPR21, IL17F, HAPLN2, MFAP2, RAI1, MIER1, OR8U1, SHMT2, TDRD9, RGCC, GRAMD1C, FOXL2, EZH2, PRKAA2, OR8B12, TGM2, FPR2, KIF2B, FEZ1, TERF2, DMTN, RAB31, VDAC1, KCNK1, MBL2, GPRC5B, HSPA5, LHX4, FGR, LTBP4, H2AC19, NABP1, WWOX, ITGAM, LACC1, IDH1, SPTBN2, ITPR1, MED10, HESX1, SLC28A3, PRSS37, KHDC1, SH2D3A, PRDM14, UBE2I, HSPA8, HSD11B2, KMT2A, SRCIN1, RPUSD1, SCNN1G, MTSS1, LLGL1, TLE7, GABBR1, DTYMK, HIRA, ZNF493, RGPD1, DYRK3, WT1, LRRC52, GRM4, MOS, DHX9, DHRS3, DEFB107A, KCNB2, GSK3A, PIRT, NANOG, MYO1E, EPHB2, KIF25, NUAK1, SGF29, LTF, ZAP70, HSD3B1, ITGB2, SLCO1C1, EPS8L3, TMOD3, SMPD4, EML2, DDX6, OR2AG1, NRBP2, MDK, SPX, WDPCP, MAP2K1, IL21, PIKFYVE, PGAM1, FLT3, PARP1, SNX12, SGSM3, PPM1D, DDX3X, MT-ND5, MAPRE2, CTNS, ODF2L, KCNE1, EPHA1, TMEM176A, HK2, RIMS2, NAV1, KCNN4, FGF9, PRKAR1A, CYP4A11, CRIPTO, SHH, PLA2G2E, FBH1, KDM1B, PER2, OR2A5, PTK2B, FBXO6, SIK1, KLK9, LRP5, DYNLL1, TRPM4, ELAVL1, EMC3, PROX1, HERC5, GATA3, NLGN1, SLITRK2, DOCK7, LDHAL6A, GNMT, SLC28A1, MTNR1B, TUBA3C, IFNL3, RAB11FIP4, MAP1LC3C, GLS, PDGFRA, PSMD12, EDN1, LAMA1, SRR, DCHS1, SCN1B, STYXL1, SLC17A4, ODAD1, NGF, RAD21, NEUROD2, TRADD, TRPC6, NRIP1, STING1, WNT10B, MBD1, SSH1, JUP, ILDR1, VSTM5, GPATCH3, FAM107A, ME1, PIAS4, SLC17A8, PEX5, STRAP, GPR34, GLYAT, GREM1, MAD2L2, PCDH8, TRPC5, PLOD3, PIGQ, ERCC1, HYAL4, RNF135, MERTK, IL34, TGFBR1, HDAC3, PTGER3, FLCN, SDHA, STAT1, FHOD3, STN1, SMPD3, FHL1, KIF23, SART1, SAFB2, DNAI4, SLC25A27, SLC1A7, EMP2, HOMER3, DEFB129, MIF4GD, GJC2, PRDM1, TRPV5, LYPLA1, TNF, TWF1, DOC2B, XRCC3, RUVBL2, STAT3

Column: peerj-13-20467-s006.xlsx-c5_go_v2023_2_Hs_symbols-Unnamed_438
Genes (398): WDR19, MAP4, EHF, UBE2J1, PRDM13, MINK1, SYDE1, DEFB107B, PEX5L, GPX1, MKKS, HDAC6, SYNPO, GRM5, SPOCK1, MOGAT1, MAGED1, VDR, RNF10, KIF2C, SLC1A1, PTPN11, IFNA16, KCNQ1, F2R, SSBP1, SYT5, P2RY12, EIF3K, STAT2, OR5B12, QARS1, FBXO7, DDX60, MMP19, SCO1, GPRC5C, EIF4E, SDHAF2, KMT2E, MAD1L1, TREM2, WWTR1, HDAC5, MIER2, DACT1, GSK3B, STOX1, NSMF, SLC30A3, TANK, PIP4P1, DYNLL2, MYH11, ERBB3, PGF, FIS1, FEZF1, LMTK3, KNG1, TAF1, TMF1, PRICKLE2, NAV2, GLS2, SQLE, ODAD2, PALS1, FOXO1, MED11, WIPF3, PPP2R2D, USP44, ZNF175, EMC1, PDZK1, GTPBP4, MYCBPAP, KCNC1, PDLIM4, PTGER4, DYRK4, PIN1, GABBR2, ZCWPW1, GPC1, RAB17, HOOK3, OBP2B, PRKAR2A, DUSP10, EPHA4, RAD17, GJD3, PUF60, STK17B, GNPAT, SLC18A2, KCTD17, HOXD10, EGLN2, TMEM168, GATA4, TBC1D14, THY1, EDN2, DNAJA3, GABRA4, PRKCA, MNDA, WNT11, FURIN, PEF1, TNFRSF1A, MYO6, GLYCTK, GPR35, FUZ, SLC24A1, OR8B2, HK3, RYR3, KIF26A, TGFBR2, SDHD, ITGB3, SPPL2B, LOXL1, SIRT1, DNAI7, LIG4, ITGA1, MASP2, OR2AG2, FGF21, LYN, NEUROD6, TKFC, MAG, PLPPR5, SNX17, TAF12, TMEM176B, KAZN, LLGL2, NSL1, HIKESHI, SAFB, TRPV2, PIGS, TREX1, POLR2D, PSEN1, PACRG, MT-ND6, TRIM39, ICAM1, MDM2, IL33R, EME1, LRRK2, MAEA, NLGN2, DUSP5, CYP4F12, SOD2, SH2D3C, FKBP1A, KIF24, IFNA10, TMOD4, PFDN5, NABP2, PREX1, RNF167, SCN2B, SIRT3, MAPK1, RNF19A, STK11, HBEGF, HRG, ING3, WDPCP, IL17RD, TSG101, DCAF1, GRAMD2A, SLC35G1, ZCCHC8, PPP1CA, FIGN, MCTP1, DDX41, PECR, SNORC, IL22, SLC25A28, PSMC3IP, IRAK3, SLC4A5, PAXX, TMEM102, LRRC55, TLR10, SURF6, RAD50, JARID2, HOXC13, RGPD2, SERBP1, OPA1, SIN3A, KHDC1L, PSMD13, EIF4G3, MSTN, PCID2, DPYSL3, IFNL4, RAB8A, DEFB130A, NSUN4, S100A6, FAM110A, DTX3L, LUM, RAB12, STAU2, CTPS1, DHRS4, NANOGP8, GFAP, TXNL4B, ILK, TRPV6, TRPM5, SPTBN4, NIBAN1, FOSL1, KMO, LIMD2, HSPA1A, RHOB, SLC2A4, FOXA1, SHLD1, UST, DIAPH1, DOCK1, LAMA5, GPI, ZNF521, ZNF675, SASH3, TESK1, PLEKHG4B, PCDH9, TUBA3D, RAB5A, HSPB1, FBLN1, HIVEP1, IL6, PICALM, NUDT8, HEXIM1, MBP, NFATC1, STC1, TBX21, LZTS2, DCLK1, FAP, PUM2, JMJD8, DNAJB13, LY9, EMC4, YWHAH, SEPTIN6, PLSCR1, OR7C1, ITPR1, OAS1, RIPOR2, FLRT2, MEF2C, ITGB2, INHBA, FGF9, GPAT3, OFD1, FGFR1, SLITRK3, TACSTD2, ST8SIA2, FLCN, SLC29A1, REG3G, IFT20, NRBP1, PRSS58, HES2, SLC11A2, SERPING1, RNF138, TRH, PRRX1, NKX6-1, MSL1, ME2, LARGE1, TRAPPC2B, MECOM, XBP1, PPP1R3G, PLA2G2F, NRDC, TMEM79, PPIP5K2, NCF4, PRODH, MCF2, HSF1, DUS3L, FLT4, EPO, RP1L1, TRERF1, RPUSD2, VPS37A, SPRY1, OR8U3, MAP2K2, KDM2B, ITFG2, SSU72L4, KIFC2, FGF19, ETV4, RILP, ITGB1, HSD3B2, RASAL1, LYPLA2, TWF2, MSI1, GPR27, ERCC4, PTK6, LOC102724159, SNX5, PRELID1, PKD2, SLCO2A1, TEK, TRAF3, OR2A7, TUT4, SCGB2A1, SNAP23, PRICKLE1, HTATIP2, KRTAP24-1, RETNLB, SMO, ENPEP, KLK8, LRRK1, TDRKH, MPP1, SEPTIN9, MYC, PHEX, SRF, KCNE2, SLC28A2, HOXD9, OLA1, H2AC20, RUNX3, LRP6, FCGR2A, SH3BP1, PIKFYVE, ZBTB1, NRTN, DNAJA1, MUSK, LDHAL6B, ING4, TRIM63, MAPRE3, MFAP4, KCNMB3, HES1, ENG

Column: peerj-13-20467-s006.xlsx-c5_go_v2023_2_Hs_symbols-Unnamed_439
Genes (397): LURAP1, DNAJA3, KCTD7, SLC30A10, KIFC3, RASGRP2, IFT27, WNT16, RPS15, FKBP1B, MOGAT2, GLUD1, TNFRSF1B, MDK, TSPO, MIER3, IL1B, SACK1D, TNF, EDN3, RGMA, SSU72L5, FRMD1, SLC2A9, PSEN1, LBX1, VEGFA, MACF1, ICOSLG, RIPK1, TRAPPC2L, ZNF207, NRDE2, EIF4ENIF1, XYLT1, PCM1, IFNA17, EP300, EPHB1, SHLD2, FABP5, NSUN5, SLC12A1, TMPRSS6, MT3, LMAN1, LAT, HDAC7, TMEM98, LIMK1, FEZF2, MAPK15, PLA2G3, SLC9A1, CTPS2, EPS8L1, OR8U8, KNL1, STIL, SYNPO2, DISP3, GABRA1, HDAC1, SLC39A10, H2AC21, PELO, PIGT, KMT2D, SUV39H1, SYT6, TCF7, PRSS8, TFAP4, DNAJB6, TUBA3E, S100A6, WDR48, IRAK4, TBC1D15, SPTBN5, RPE65, KCNA1, FCGR2B, PFDN6, HOXD12, IFT74, PITPNB, MOG, ITGA4, SNX3, KRTAP25-1, TTN, PPP2CA, PTPN12, ZMPSTE24, GNPDA1, SFPQ, EMILIN1, SEPTIN7, LPAR1, ITK, DDX42, PREX1, PAEP, TMSB4X, SCO2, ODAD3, SYDE2, CYP4F2, OSBP, IL6ST, PKP2, FLI1, RAB7A, PEX6, MFAP5, ELAC2, HOXA5, MC3R, MAP2K3, ITPR2, RAB1A, PPP3R1, S100B, DPYSL5, PRICKLE4, LYZL4, HLCS, SLC25A29, NTRK1, PYM1, STK3, OPA1, MALT1, RNF149, DEFB130B, WDR1, TRAF6, EMC6, ZBTB16, PARD3, SST, PIN1, NDUFAB1, LYPLAL1, GPR37, HK1, DTX4, NAV3, OAS2, SIRT4, TJP1, FAS, MYO7A, FOXRED2, STK38L, TSPOAP1, UBE2J2, RAD51, IZUMO1, GRB14, ITGB6, GRAMD4, TENM1, HGS, EIF4A3, FBXO8, TRPC4, KNDC1, GSN, MAD2L2, MYO16, TUT7, HSPA5, SNX6, GRB2, SLC30A4, VPS37B, KDM3A, SNX10, TMEM9, HES3, NSF, IL20RB, IL22RA1, INIP, MSL2, ZACN, TENT4A, RNF19B, RGPD3, GTSE1, SH3KBP1, PRICKLE3, XDH, SCGB2A2, SETMAR, RACK1, GLRA1, EI24, TRPM4, STAT3, HEXIM2, MMP2, SLC24A2, NLGN3, MAP2, KMT5A, OR2AE1, FGF22, TSPAN13, ENSA, MSI2, FLRT3, MAVS, JAZF1, ECT2, PTGS2, OR5B17, SPP1, HSPA1B, MEF2D, EGLN3, MCTP2, RIPK2, SDHAF4, GRM6, GH1, KCNMB4, PRDM14, FMR1, TAF3, PIP4P2, PRKAR2B, MAPT, STPG1, VMP1, ERCC4, NFATC2, SLC1A2, HKDC1, IMPDH2, KCNE3, GM2A, DCN, MED12, PLS1, PSMG2, TIMD4, RAD50, SPRY2, LRRK2, SERINC1, STAT6, DCAKD, TRIM72, IGF1, TBK1, NME3, FHIP1B, EMC10, U2AF1, SCGB1A1, MECP2, NRBP2, KIF3A, MAD1L1, HTT, KIF27, OLA1, HOXC4, GPLD1, NACC2, PER2, DYNAP, GSK3A, SLITRK4, PRKCA, PCDHA1, PRKCE, GSTM2, SIRT1, MYH14, PVR, GATA6, MYADM, KIF25, LDHB, KAT2B, TLR2, HIPK1, DOCK2, SLIT2, DUT, PEA15, IFNA13, FBN1, KIF14, OR8B3, NTRK2, TOB1, DYNLRB1, FKBP1A, MAGI2, ZNFX1, USP47, SNAP25, TRIM71, RAF1, NKX3-1, RPUSD4, DNAL1, MST1R, STK26, PCYT1A, ITGA10, SOD3, HSP90AA1, STAM, STAU1, PRKAA1, NUPR1, MAPK11, SCN3B, DUSP6, MT1A, RNF207, FGFR3, INHBB, EREG, RAB13, PRC1, OR2AJ1, DAPK3, FUS, SH3BP1, LOXL2, TBX1, STX1A, NLGN1, MYLK2, PLEKHO1, PDYN, NANOGP8, PABPN1, SLC22A9, ENHO, FOXA2, SREBF1, POLR2G, FGF2, KIF3B, FXN, KDR, HSF1, PHF14, PI4KB, XIRP1, NSMCE2, LRP8, ETV5, HYAL2, SHMT1, TRIB1, LYN, LTF, GABRA5, SAMD1, NEUROG1, PTK7, ZNF544, TIFAB, PTPN1, MKS1, RLN1, OPN4, GPAT4, HIVEP2, TMEM170A, OR7C2, RUVBL1, KCNC2, SLC28A3, INHBA, TENM3, SLCO2B1, USH1C, PSMD14, RNF139, TICAM1, DDX60L, TAF13, LILRB1, PSEN2, PODN, GPC3, PINK1

Column: peerj-13-20467-s006.xlsx-c5_go_v2023_2_Hs_symbols-Unnamed_440
Genes (397): KIF2A, KDM5B, NLGN4X, NAE1, TBC1D16, XIRP2, FUT7, TNFRSF9, OR8B4, KHDRBS1, FKBP1B, EDN1, ITLN1, SRF, NF1, MFN1, OR8U9, RAB8A, SNX33, PRKAR1A, IFT88, TESPA1, DHRS4L2, PTK2, HYDIN, KIF4A, HOXD13, TBX2, SIRT5, FBXO9, GLUD2, NCOA2, PSMD10, TFIP11, SLC25A3, DRAXIN, H2AX, DEFB131A, UBE2K, HLA-A, NLRP1, DUSP7, KIF14, EIPR1, PTCH1, FHOD1, OAS3, IGF1, PDCD10, ERCC5, INO80, SAMD11, OR7D2, LIMS2, TIRAP, RAB23, SYT7, ENY2, GRB2, FCGR2C, IRF1, PRTN3, HEY1, STAU2, GTF2H2, ERAP1, LYN, SSH1, EMC7, SLC30A1, EPHB2, INPP5K, PHIP, STMN2, ODAD4, MYCBP2, RNF217, CUBN, FOS, L1CAM, RUVBL2, STPG4, RNF152, PEX7, SERPINA5, SLIRP, DVL1, TREM2, GHR, RGPD4, NSUN2, DDX47, STOML2, KCNN1, HOXA7, MITF, KPNB1, PRDM16, TRIP13, PARK7, HLA-DRB1, DECR1, LDLR, VPS37C, PSMD2, HSPA8, ESPL1, TAOK3, VPS4A, PFKFB1, UBB, H2AC25, KMT5B, NLGN3, MED17, FANCA, ID4, KLC1, LIMK2, TMEM176B, SNX12, MAPK1, STK39, GABRA2, GBX1, KCNE4, GPCPD1, KIF3B, EPB41, NME4, SCN10A, DOCK1, GRM7, GSTO1, KCNC3, MAP1B, HM13, TRPV1, PRKAA2, ZMPSTE24, OGDH, DNAL1, DBF4, LY9, MLF1, PLPPR4, KIT, PSENEN, GSK3B, FGF13, NTSR1, GREM1, RNF14, OR2AG1, WHRN, STAM2, TAF1A, STK35, RB1, HDAC2, TMEM102, PINX1, RHOA, TOB2, UBASH3B, HDAC9, TTYH1, INS, SLITRK5, PER2, PSRC1, TUBB, SLC30A8, PRKCA, TUBA4A, DYNLRB2, SREBF2, PRDM15, MARCHF7, HES4, SLC39A13, HIVEP3, TNFAIP6, NOD2, LMNA, HSPA9, DCK, SHROOM1, RLN2, NEUROG2, SPART, IFNA14, ZBTB1, SHOC2, SLC1A3, FTO, VASP, PENK, LOXL3, RIPK2, MSL3, RAD51, ENG, DOP1A, SARM1, MEAF6, MYO19, IL31RA, ZW10, MARCHF1, OSBPL2, ZNHIT3, STX1B, SRC, TTBK1, MBL2, SLC12A2, TERB1, RAD51B, TNF, SSTR1, TRAPPC3, FN1, YAP1, ITGB1, MT1B, U2AF1L4, SGTA, NRK, SIDT2, SHMT2, PICALM, LTK, INA, FLT3LG, DNAJC11, SUSD4, GPNMB, LRFN3, CYP7A1, IMMP2L, MAP3K7, OPRD1, SDHB, PRICKLE1, SCN4B, KCNA2, PIGU, FAIM2, SLC29A1, PFN1, RRP1, IL22RA2, ELAPOR1, HSPB1, GUCA1ANB-GUCA1A, PJA2, KAT5, EGR1, IGF2, MYH2, HOXC8, ZNRF4, EIF5A, TLL1, KRTAP26-1, PPP4R3B, DNAL4, MCU, OXSM, NTRK2, PCDHA10, TMEM9B, EMC2, FYN, SLCO3A1, PXK, LACRT, LDHC, ITGA11, TRPC3, SOCS1, PRKCE, TICAM2, PPARG, GPR37L1, GMDS, SLC30A3, PRICKLE4, GABRA6, EDNRA, MMRN2, NSMCE4A, IFNA2, SCNN1A, SSU72L6, LRPAP1, OR2AK2, LBP, ORC2, TBX21, MEIS1, NTRK1, MAP2K4, SLC25A22, PEMT, MYO9A, PLA2G1B, HIPK2, PLXNA1, SNX19, PLA2G4A, GLRA2, STAT4, DEFB108B, SELENOK, FGF23, WNT2, SYNPO2L, ECHDC3, FRMD6, KIAA0319, DKK1, HNRNPU, PTPRS, SIRT2, SYK, MC4R, RAB14, NFATC3, WFS1, RAMP1, SCRIB, EIF4G1, PITPNM3, MTARC1, PRKD1, JDP2, GNPDA2, PRKDC, SH2B2, GPD1L, QDPR, PDCD4, IL23A, MYOF, OR5B2, MOGAT3, RAB10, FKBP1C, MFGE8, TPR, ZNF574, RNF128, GRIA1, ETV6, RNLS, FBN2, FOXC1, TGFA, SMAD4, PAK1, MR1, MTOR, MAD2L1, WHAMM, MED1, SHLD3, TNFAIP3, PINK1, RRS1, JAK2, MAGI1, SNAP29, VIM, TUNAR, MARCHF5, EARS2, POSTN, IZUMO1R, ZBTB46, PTPN22, DCX, FLOT1, TRIB2, FGFR4, ITPR3, FGF20, SLC24A3, TLR3, FASLG, LYZL6, RPGRIP1, IDE, HSF2, MAD2L2, PAFAH1B1

Column: peerj-13-20467-s006.xlsx-c5_go_v2023_2_Hs_symbols-Unnamed_441
Genes (393): MNS1, TRIB3, MALT1, IER2, HECTD1, STAT5A, DRC1, MGP, GSKIP, FNIP1, PTX3, PSEN1, PTK2B, SCN5A, IFNA16, FUCA1, MLIP, LANCL2, RLN3, FRMPD2, EDNRB, ZNHIT6, KIF2A, RGPD5, SMO, TMEM18, PRIM1, OR5B21, PRELP, PLCG1, NFATC4, PRKAG2, TYK2, SLFN11, EEF1A1, RNF141, FBP1, FZD1, KCNC4, GRID2, EHMT2, SYT8, PTCH1, SNAP47, EPRS1, OR2AG2, TLR4, IL23R, SSTR2, NCOA3, TUSC3, FCGR3A, GLUL, PTPRB, HK2, PHB2, TOX2, PLXNA1, WNK3, IFNA21, INHBA, FGF2, TNFRSF11A, MED1, RAMP2, TGFB2, GZMB, HLA-B, UBE2B, MS4A1, SLC25A30, NUCKS1, SLC26A7, VPS37D, LRRC8A, QPRT, HASPIN, ZNF580, SLC34A1, PTK7, RBBP7, RNF34, TACR1, NT5C3B, FANCD2, HES5, RAB3IP, PID1, MED18, SHTN1, SSTR4, SLC39A14, FLOT2, SOCS2, FLNA, RAB17, IGF2R, SNX3, HOXC10, LAMA2, HOATZ, LMNA, ERBB2, SCN11A, TANK, KCNE5, EIF5A2, FATE1, MAEL, SCNN1B, SNX4, FOXE3, MEIS2, INSL3, SHPRH, SMIM20, HOXD3, FAM107A, SH2D1A, MPPE1, H2AC4, GPER1, EMC8, DEFB109B, NEUROG3, ITGA2, NOS1, GABRB1, HEY2, OPRK1, CYB5R3, MDK, TUBA4B, SKIC2, RNF167, LOXL4, FKBP4, SGTB, ESR1, RAD51B, FUT8, KIF2B, JAK3, PJA2, YWHAH, PAICS, SOX11, MTPAP, EIF4G2, SDHC, STH, SVIL, DYNC2H1, PDCD6, LDHD, GBX2, MECP2, LZTFL1, PFN2, TRIM24, OR7D4, PRICKLE2, SLC22A3, TNP1, MAPKAP1, DOP1B, TTK, PPARGC1A, PAK2, GHRH, TLN1, MTDH, VIL1, HSPD1, WNT1, ZWILCH, PDGFB, DUSP8, WNT11, MYO1C, DOCK5, KMT5C, PRKAA1, ITGB6, RIPK3, GSX2, SETX, DGKA, IRF3, TERB2, EDN3, HDAC3, GPR68, ZBTB16, NSRP1, RPGRIP1L, FBXW11, PRKCE, MARCHF2, RAD51AP1, SHROOM2, KCNA5, PRKCZ, SDC4, U2AF2, OR2AP1, IGFBP2, ITPR3, RXRA, JPH1, IL6ST, TAF1B, PACSIN2, JPH2, RAB8B, SELENON, PHAF1, NALCN, IGF1R, OPHN1, KLF4, PAFAH1B2, DDX5, ECT2, DLG1, EP300, TLL2, TREML4, MFSD2A, HSF4, NLGN4Y, SLITRK6, MYH3, MARVELD3, TGFB1, KIF4B, TRAT1, PRDM2, S100A13, OASL, DYNLT1, ODF2, KIF3C, SPP1, GRIA1, MAP2, NBN, OR8B8, MAPK11, KIF24, KAT8, WNT2B, KRT1, LY96, MEDAG, RAF1, PRKDC, TUBB4B, LRIT3, VLDLR, GLRA3, IL23A, MARK3, ZMYND8, KCNN4, PCDHA11, UBE2L3, PIWIL1, TAF9, TRPM4, DDIT3, RAB11B, TIFA, VPS4B, KLC2, SAMD7, DBF4B, TNFAIP6, OSBPL5, FGF3, FOSB, INA, JAG2, TOM1, MSL3B, TSPO2, RRP12, HMGCS2, PRKD1, GPD1, IFT122, SRF, SLC29A4, FIS1, STX3, MYEF2, UBQLN1, HLF, DHRS7, STARD3, ENPP1, KIDINS220, NDN, PSMD3, SLC24A4, PCDH9, OGDHL, DNAJC15, SLC25A5, PKD1, RHOC, LMOD1, ELAVL1, ZBTB7B, EPHB3, SUB1, KIF20B, NME5, HOXC9, TMIGD2, STRA8, PLA2G5, RNF139, HMOX1, IGF2, PGAM1, PICK1, MAGT1, INSIG1, RAD51C, DNALI1, MAD2L2, HSPB1, FGF21, EPHA4, DCLK1, PTGES3, INO80B, PRKN, GMPPB, TRAPPC4, OXSR1, ETV7, PLXNA2, SLC32A1, SSNA1, NOG, DEFB131B, MED10, GRIA2, LDLR, NAA10, GRM8, SVEP1, EMC3, MTARC2, PSME3, MAP2K5, SHPK, ROCK1, KRTAP27-1, FN1, DOCK2, MAFB, NFE2L1, PRMT2, HTR1D, LYN, LEF1, NRP1, SSH2, SLC30A10, GABRA3, SLC12A3, TNFSF13B, TCF7L2, NLRP10, PIGV, STK38L, TWF2, SLCO4A1, KDR, ERCC6, CYP7B1, ELAPOR1, STK38, TFRC, GPR39, TBC1D17, GOT1, GPR15, PFN1, TCF23

Column: peerj-13-20467-s006.xlsx-c5_go_v2023_2_Hs_symbols-Unnamed_442
Genes (390): FGF20, RASSF2, DNHD1, TNFSF18, GPIHBP1, ZNF585A, SMDT1, SSH3, TARBP2, PRKD2, GRIP1, MALT1, LAPTM5, GSTP1, IZUMO1R, FXR1, PGAM2, FNIP2, HEG1, TBC1D19, GLYAT, PKMYT1, ILK, RAD52, KCNQ1, PF4, PLXNA2, HYAL1, HLA-G, TUBA8, DLG4, INSIG2, MITD1, MYH10, SHB, MIP, STAR, TRAPPC5, MAG, ETV5, FIZ1, MLX, IFNA17, FLVCR1, SLC30A2, WNT3, TGFB2, PPIE, PRDM6, RAMP3, DYNLT2, MYDGF, PRKAA2, ELAVL4, SIRT1, SLC35D3, SUPT20H, HES6, ST14, TRIM32, H3-3A, PUM2, DUSP9, JPH2, M1AP, ZWINT, EPO, PIGR, WASHC5, RNF34, ITGB8, MOK, KIF2C, INO80C, DCAF13, STUB1, MTCH1, UBR3, RGPD6, RBM10, EDNRB, TLR5, NDP, GABRA4, SLC24A5, OR2AJ1, SNX9, STX4, KLC3, PAFAH1B3, KIF4A, MAP3K7, LATS1, SSTR3, PDCD6IP, KCNF1, THBS1, SLC12A4, CYGB, RAB1A, FBH1, HSPD1, TIPE3, IRF4, PCDHA12, MAP2K6, NME1, NRP2, PIGW, DRC7, OR9A2, KIFC1, TEN1, UCP2, PTTG1, UBE2L5, DDIT4, DGKB, PLEK, SCNN1D, PRPF8, OR2AT4, ROCK2, TRIL, SMAD4, PRKDC, NIBAN2, EPGN, FLNA, MAD2L2, LTA4H, TRDN, TRIM13, SKIC3, STK38L, PLAA, EMC4, SYK, RAB9A, NUPR1, PTN, SDHD, TAL1, RAB26, RRP15, PLXNA3, CYTL1, MCC, FAM81A, PLN, S100A4, DOCK7, ERBB3, HTATIP2, MSMO1, GRIN1, UBE2J1, PTPRC, PAFAH1B1, MINPP1, EEF1A1, LRRC8C, TOM1, KCND2, STARD3NL, RAD51C, H2AC6, PSEN2, TYROBP, NT5C3A, HLA-C, SMARCA2, SNCA, DOCK8, LMOD2, DHRS7B, MYZAP, RAB5A, WNT3A, SLC25A31, PFN4, NOX4, WAC, DEDD, NAPA, PANK1, LAMB2, IFNA4, SAP18, STRAP, SELENOK, KRTAP29-1, VPS41, FOSL1, MED11, OSBPL8, KCNE2, MARCHF3, SCN1B, VILL, TIRAP, MAIP1, PTEN, EPS15, GMPR2, FCGR3B, TNFSF11, OPRL1, GTF2A1L, ODAM, HOXD4, SWAP70, RAD9A, KRTDAP, TOX3, FGF4, KIF9, FOXG1, TEK, SOCS3, GDF2, MEN1, ITGA2B, NME6, HNRNPD, SHROOM3, PROK1, UBL5, PAQR3, PIWIL2, FGF22, RNF122, DEFB132, TMEM201, DNAJC19, JAM2, ZDHHC21, DEFB110, TYMP, MEIS3, HSP90AB1, EIF5AL1, IFT140, TAF1C, EVX1, PHACTR4, HNF1A, SPTA1, JUN, TRPV1, SOX5, OGT, UCP3, EREG, SLC39A4, SORL1, KIF5B, EDEM1, HSF5, TNF, OR5B3, MED1, PCDHGB1, TUSC2, SIAH2, NF1, WNT11, MT1E, UBD, SCN1A, INHBA, IL23R, GOT1L1, INSR, PAK2, OFD1, RPL24, KPNA1, HECTD1, ECE1, FLACC1, PRKG1, STAT5B, GHRHR, IGF2BP1, PROX1, HEYL, MYO9A, SFMBT1, FBXW4, NEUROD1, DCLK2, JUNB, PRIMPOL, GPR108, OR7E24, INHBB, SCNN1A, LIPF, HBP1, GLRB, TMED2, TPCN1, GABRB2, SLC2A2, SYT9, MEF2C, ZFP36L1, SLC24A1, FZD3, OPRD1, GRP, RNFT1, NLRP3, KHDRBS1, PID1, IER5, EMC9, IL27RA, FANCM, MYH4, FBXL2, MAP2K1, SLC38A2, SGCD, HOXD10, RACK1, KIF2B, SAP30L, ZBTB40, LYN, TERF1, LRIG2, PTGES3, MUSK, FSCN1, PIK3CA, ELF3, PSMD4, RBP4, NSUN6, GPT, MED21, RIPOR1, KIF13A, RNF14, MSH2, MAP2K5, TIPE2, FURIN, MAEA, MARCHF6, SNAPIN, NOTCH1, FNDC5, TGFB1, STXBP3, PRKACA, EPHA5, PRG2, SH2B1, FLT1, SLCO4C1, SLC16A9, MAPT, SLC2A10, EID3, SAPCD2, GPR4, LEP, EP300, PICK1, OR8D1, SMOC2, IGF2R, NABP1, GRIA2, MARK4, NCOA6, STX18, RNF144A, HPGDS, HPS1, DPP4, TAX1BP3, LRP2, KCND1, NGF, PI4K2A, HLX

Column: peerj-13-20467-s006.xlsx-c5_go_v2023_2_Hs_symbols-Unnamed_443
Genes (391): EEF1A1, MAVS, KRTAP3-1, MMRN1, STXBP1, HEG1, SMARCA4, SOX6, SIN3A, PCLO, MAP3K8, UGT1A3, LAMC3, EIF6, KLC4, MLXIPL, FARP1, FBXL15, KIFC2, PLXNA4, PTTG2, EPS8, HLA-DPA1, TUBAL3, MORN5, NABP2, TOM1, TBC1D2, MARS1, ZIC3, MTM1, HOMER1, SOX4, TRPV4, TAF1D, SCNN1B, SEMA4A, UMOD, JPH3, MT1F, LACRT, RPL38, NEUROD2, FYN, LRP1, HLX, SUPT3H, WNT3A, SLC39A8, TNFRSF1A, TRIM11, ECE2, PSMD6, RNFT2, KIF18A, SGPL1, MED14, ELL3, FGF23, MED27, NINJ1, MCF2, MYD88, DVL2, MEF2C, LRP4, GUCA1A, EMC8, SLC25A32, RNF144B, PLP1, NT5C2, FOXJ1, MTCH2, PRG3, MYH6, KIRREL1, PROX1, RALA, TESMIN, FZD4, P2RY12, HTR2B, OR9A4, ST7L, GMPS, TGFBR2, ZHX3, IGSF21, SURF4, JAM3, PRRG4, GPLD1, FLCN, OPRM1, TMEM33, KIF4B, RRP1B, DEDD2, N4BP1, MVK, TNFRSF13C, PLXNA3, PTGES3L, GRPR, MARCHF8, NME7, H2AC7, HNF4A, STAU2, DLL1, KIF2C, TLR6, SAR1A, DNAJC30, MAEL, IFT172, SLC2A13, KCNG1, SPTAN1, TKFC, GHRL, ETV6, GABRB3, FLOT2, NUDT21, SMURF2, PIWIL3, IQCJ-SCHIP1, SNX30, EMC6, GRIA3, ITK, SKIC8, IL1B, DCLK3, ERRFI1, IRAK3, PARD6A, PYGO2, TYROBP, LBH, FLT3, OPRK1, PIK3R1, NAPB, NID1, PRPF40A, TAPT1, SLC17A1, GDF3, HSFX1, DGKD, PRDM7, PCDHA13, GPR155, STEAP1, KARS1, KCNQ2, CYP11A1, TRIM2, PIK3C3, PTPRJ, HES7, OR2AK2, FSCN3, FCHO1, WAS, KIF16B, EPHA7, PRKG2, SELENOS, SYBU, SYNPO, KCND2, DEFB112, FOSL2, FGF5, PLA2G4A, ERBB4, OR7G1, LRRC8D, MAP2K2, MMP9, INHBB, PGD, OR8D2, SLAMF8, KIF3A, FBXO7, DPP4, TPCN2, RAB8A, EIF2A, LOX, HEMK2, UBE2D3, ELOB, SCRIB, XCL1, NOTCH2, SLCO5A1, DYNLT2B, PRMT1, SMO, HCFC1, MTCL2, DPY30, SLC30A5, TNFSF4, VPS4A, SARNP, FBXW5, UBE2A, KCNJ2, STX12, NPTN, RAD9B, GPT2, MCOLN1, RNF183, STAT6, MYOC, PDE2A, TBC1D1, UBE2L6, FNTA, DDR1, LRP6, RPS6KB1, TOMM7, PRKACB, DRD2, SHROOM4, MYH9, IFNA2, SLC30A3, ZFYVE27, OOEP, MAGEA2, SYT11, GTF2H1, UBR2, GM2A, RACK1, IRF5, PLEC, HHEX, TRH, PPIH, DHRS9, GLRX, GPX1, ZDHHC13, PIK3CG, OR5C1, TRIM6, LEPR, PLK1, MKI67, TBL3, MACIR, JAK1, MFNG, EEF1A2, NOD2, MARK1, TRAPPC6A, WDR76, HPS3, IL27, SLC35F1, SNF8, SCG2, TESC, MAGI2, OPTN, FLVCR2, HTRA2, PTPN22, OR2B11, SCNN1G, NSF, SH2B2, LMOD3, DNMT3A, OLAH, LTF, ING1, FUS, RAD9A, NF2, TMEM107, RET, PRKCA, INO80D, RAN, ITGA3, EMD, GRN, SLC12A5, WNT4, FGF8, PGLYRP1, HYAL2, IFI16, HES1, SCX, SYTL4, OTOF, SLC25A27, PLPP6, MEGF8, LETMD1, PARK7, SLC26A11, RAD51D, DPYSL2, HPN, WNT16, GABRA5, RABGEF1, NDRG1, EVX2, STAT1, TP53BP1, RNF144A, PIK3C2A, SIRT6, PAIP2, WNT3, JUND, HOXD8, PTGIS, KPNA2, SIPA1, STARD13, NEUROD1, SLC39A6, MERTK, GPR42, SVBP, UFL1, DCDC1, RAB29, LARS1, PANK2, PIGY, IFNA5, FNIP1, EPB41L5, TICAM1, GRIN2A, HMGA1, H3-3B, DBH, SUGP1, THY1, RBM24, ZNF585B, EPHA4, EPX, RORA, TGFB3, UTRN, RBPJ, GOT2, PRR7, IL33, PSMA6, MKKS, RREB1, PHF6, EDEM2, HOXD11, STARD10, PHF2, MAP2K7, KISS1, RGPD8, TGFA, PTAFR, SOD1, FBXO10, PRKACA, INPP5K, SCN1B, IGSF9, FLG, NUDT16, TNFSF14

Column: peerj-13-20467-s006.xlsx-c5_go_v2023_2_Hs_symbols-Unnamed_444
Genes (390): ENTPD2, PIGZ, MLLT1, OSBPL8, NEIL1, MAJIN, UBE2C, PRRX1, PLSCR1, RTN4R, PHF23, PROX1, RB1, TRIM15, ITM2A, PIK3R1, RNF144B, RRM1, HPS4, GDF5, RNF146, TRAF3IP3, TAFA3, MDM2, GNAI3, ERAP1, RANGAP1, DMAP1, OSBP, IRF3, FCN1, RAC2, LOX, PARN, PANK2, HAP1, DISP3, FBXW7, SLC2A13, HEXIM1, SCGB3A1, SAR1B, PSMB10, SDC2, INO80E, OR7G2, PLCE1, FSD1, EMC7, FLVCR1, ERBIN, GRIA4, GTPBP4, KIT, H2AC8, EEF1A2, TP53, SCN2A, ITGA4, KASH5, RAB31, UBE2J2, MASP2, HYAL2, IFNB1, MED30, SNAI1, RGS1, TENT4B, SFTPD, IQGAP1, METRNL, TUBB, HESX1, TASOR, IL36RN, PSMD7, MMP12, PLXNA4, KLF15, DYNLT3, PARM1, TNFRSF1B, WNT2, NANOS1, KCND3, THEMIS2, NOTCH3, QSOX1, PML, IFNA21, NOSTRIN, P2RX1, SIPA1L1, PLPP4, SNX7, MERTK, RAB21, LGALS1, WNT4, DNAJC5, SOD2, OR5D13, HSFX2, WNT3A, PAFAH1B1, IL2RA, SLC40A1, MARCHF9, LRP6, GPR161, DDR1, FBXO11, SYNPO2, MAP3K13, NFASC, OR8D4, PGK1, ERAL1, SLC12A6, GPAM, RAD54B, FOXA1, DGKE, EDEM3, SORBS1, TFDP3, STX17, KLHL21, NAA10, KIF3B, RAN, PRKCB, RYR2, PRTN3, KIF3A, GNE, GABRA6, NTRK1, STAT1, GHSR, GRB2, DPYSL2, RERG, WEE1, IFT20, PDGFA, SLC26A6, DPT, MCM8, PGLYRP2, SIRT7, ZMIZ1, RARA, OR9G1, TAF1L, STING1, STARD3, FGF6, VPS53, DVL3, FOXJ2, KCNJ8, PRDM8, PLXNB1, SMURF1, SLC2A9, EPHA8, HDAC3, SLC30A8, WASF1, NME9, FZD7, INTU, IRAK1, PTPRS, ORMDL1, IFNA6, LAIR1, MT1G, MAGEA2B, UMOD, SUPT6H, MED15, SOX9, WNT5A, ZMPSTE24, ING2, SPTB, SLC30A4, ULBP1, LOXL1, MTMR1, STIL, DEFB113, HLA-E, DRGX, GNAI2, STC1, JAK2, MYH7, TLR1, ST8SIA2, SLCO6A1, MNAT1, GPX1, FLT4, PRKAG1, MESP1, ESR1, FBXL7, IGSF3, SORL1, RNPS1, TGFB1, PSRC1, TACR1, ECEL1, ELK1, NACC2, SIPA1L3, TNFRSF14, NEUROD4, FXR1, KANK2, HOXD9, KRTAP3-2, THY1, DNMT3B, LGR4, TOP2A, EPHB1, GABRD, PRSS56, IFFO1, LARP4, JPH4, TRERF1, NUDT9, SDR16C5, KCNG2, SIRT2, TNFSF8, PRG4, PHGDH, P2RY6, PIKFYVE, ZNF594, LRP4, KIFC1, ICAM1, DCLRE1A, SNX10, SHMT2, UCHL1, FMR1, MAPK8IP1, EEF1B2, TRAPPC6B, TGFBR1, PCDHA2, EPHA2, KRABD2, GSK3A, MBD1, KDM4A, TRIM68, FGFR1, MAP4K4, LTN1, NUDT21, IL4I1, SATB2, HRG, MEGF8, TRIM21, ELP3, HOXD13, RPS6KA1, STEAP2, FRS2, NRG1, LRRC8E, SLC10A7, CYP11B1, RAB8B, MYOT, HPX, STXBP5, HMGA2, TRIM27, NCDN, SHCBP1L, RBM46, TICAM2, MICA, PTGS2, PTCH1, GPR45, MAT1A, USB1, MYO1G, DELE1, FGF3, OR2B2, TCHP, IHH, MEOX1, SH2B3, SMARCB1, SLC17A3, PANK3, TOM1L1, FBXL20, ORMDL3, HOMER2, NTPCR, EFNA1, UBE2M, ULK1, VAMP2, PRKAR1A, ELOC, PCSK1, HES1, TIMP1, LAT, KIF5A, LBP, MALT1, PLK2, OXA1L, MYLK, EIF2AK1, SLC39A7, DEFB134, RRP36, PPIL1, PIWIL4, PTPRO, SCNN1D, KDF1, RIOK1, TEX11, FOXF2, OR2AP1, SLC11A1, SUGP2, PRKN, DDR2, TBC1D10A, SYN1, ROBO1, LRRK2, SP100, EXD2, SLC25A33, DCSTAMP, SELENON, EMID1, TNFSF18, SWAP70, MAP3K10, FLNA, GRIN2B, TMEM38A, EXD1, PATJ, NINJ1, IRF7, RADX, XCR1, NISCH, TBC1D20, MME, KCNQ3, SLC35G2, TLR7, GUCA1B, MMRN2, PIK3CA, HIC1, MAP1B, KLF11, MOSMO, TTN, DPYSL3, FLOT1, MCOLN2, NEUROG3

Column: peerj-13-20467-s006.xlsx-c5_go_v2023_2_Hs_symbols-Unnamed_445
Genes (393): MAP3K11, SUPT6H, DNLZ, PTH, EIF2AK2, HEY1, SLC25A34, KCNQ4, NTRK2, PAK1, SLC39A8, PANX1, MTMR14, PPIA, DSCAM, MAP6, KIF5B, FOXN1, STMN1, KAT14, GUCA1A, PAK2, SBNO1, DEFB135, IL15RA, PARN, PROX1, RFTN1, MAT2A, TOM1L2, HES5, MAK, OR5D14, MOBP, MAPK14, OSBPL1A, SLC41A1, SCN11A, H2AJ, LCK, SSBP1, SLC22A11, GJA1, MCOLN1, EMC8, UBE2N, MEOX2, IFITM1, MYLK2, THBS1, SP3, FLNB, IL37, STK11, KITLG, ZNF597, FXN, LEF1, PRXL2A, SH2D1B, RAB32, NF2, EMB, FBXO2, GUCA1C, FXR2, RAP1GDS1, PUM1, SH2D2A, TCIRG1, PINK1, PKM, PAX2, TAF2, SLC30A5, KCNG3, P2RX2, WASF2, SNAI2, SYNPO2L, PSEN1, EPHA4, PTAFR, INTS1, TNFRSF18, DRC1, ERBB3, RGS10, NUBP1, IFI27, MDM4, QSOX2, DYNLT4, DMD, SLC39A14, JSRP1, TIGIT, GABRB1, DCTN1, VDAC3, EMC6, NAGK, NEIL2, TFB1M, PRSS1, MNT, IRAK2, ISL1, RBBP8, HLA-F, OR7G3, LAMP1, HPN, TFPI, PRKCG, RPS6KA6, THOC1, WNT3A, KLRC2, KCNN4, PLD1, PGLYRP3, GPX4, SLC30A1, GRAMD1A, TGFB2, EDN1, SLC2A3, MEX3C, UBE2E2, EXO1, TP63, GNE, LRRK2, DDRGK1, ECM1, OSBPL7, WNT5A, PRKD2, HPS5, JAK3, OR2B3, MYO18B, RIOK2, TMEM38B, MIA2, SMARCC1, MED31, PHLDA2, PDGFB, ROCK1, IRS2, IFNA4, FMN2, KIF3B, SLC11A1, IQGAP3, HS3ST5, STC2, YWHAE, MT1H, SYNJ1, STEAP3, FXYD1, MYH8, NAE1, NANOS2, NKD1, SORL1, KLHL22, NLRP3, LGALS2, S100A1, USP22, RANBP1, FLT1, METRN, SOD2, IL33, NPC1, PIM1, DEPTOR, ULBP2, MED16, TIMP2, TSPO, RAD54L, FGF4, NOVA2, ITPKB, PGK2, TP53, SHISA6, GTF2H2, FPR2, PUM2, NCSTN, LRP8, RNF148, RALA, MBNL3, TUBB1, NUFIP1, SPACA3, ID2, PSMB11, IFT22, SNAP25, TNFSF9, LTF, P2RX7, ILF2, HOXD3, NUFIP2, TBC1D21, PTGDR, MAP2, UBE2L3, HIC2, TRIP12, TACR2, EEF2K, GRIN2C, RNF152, PMS2, LGR5, IFNA7, HECA, EREG, MLST8, OTOP1, RARB, HPCA, MAGEC2, SIRT2, GADD45A, SHPK, CYP11B2, TRAPPC8, EEF1D, EPHB2, PPIL2, SCNN1G, SERPINF1, NAA11, FSHB, SLC26A7, MICB, OR2AT4, GPR50, DYNC1LI1, HEXA, DRD2, RAD51B, GRIN2A, MAP2K3, TPBG, RS1, RPL11, ULK2, TBC1D10B, TRIM25, KCNE1, NFIB, IFT74, MCM9, MTERF3, DEFB114, MCOLN3, MEIS1, SUPT7L, MNDA, HSFX3, SKAP1, KAT5, DNMT3L, DKK3, ERC2, PANK4, LVRN, GPR21, SPIDR, ETAA1, FGFR2, KRTAP3-3, GDF6, FBXO7, DGKG, FBXO31, TRIM23, FBXW8, PIK3R2, RAP2A, GREM1, TBX5, INHBA, KIR2DL4, SYNDIG1, SUPT20H, SLCO1B1, HRC, SLC30A9, TWF1, SLC40A1, SLC12A7, IRF8, PLXNB1, MMP14, KLF4, GNPDA1, SIPA1L2, PHF8, VDAC1, MARCHF7, PRDM9, TAPBPL, LOXL2, PLXNB2, EXOSC10, OR8G1, TLR8, EMP2, ELK4, HMGCS2, SPTBN1, FCN2, FOXA2, SETD1A, PLK3, DDR2, ZNF703, PLA1A, GABRE, VPS54, WNT7A, SURF1, PSMD8, PDYN, LATS1, TNR, KDR, RBM47, SEC24B, PTCH1, SV2B, ITGA5, RABEP2, ZNF335, PCDHA3, MBL2, FMR1, PML, LCOR, FCGR2B, TLR10, EPHX1, NECTIN1, PRKAG2, STIL, PIK3C2A, LOXL1, STK39, SCT, HASPIN, FGF7, DSC1, IGSF5, PTPRQ, STARD3NL, LRP5, PIK3CB, KLF5, MSX2, TEX12, TRIB3, GNB2, SNX18, GPAT2, SCN2B, MROH2B, NEUROD6, HMGB1, ORMDL3, WNT10B, RRP7A, MAP2K2, RTN4RL1, OR9G4, FZD9, EFNA3, GSK3B, NRP1, PARP1

Column: peerj-13-20467-s006.xlsx-c5_go_v2023_2_Hs_symbols-Unnamed_446
Genes (395): NR1H2, MAGEF1, PARP3, PACSIN1, DEFB136, SLC39A9, IFNG, FYN, SLC25A35, GUCY2D, RAP1A, RNF180, FBXO45, WNT5A, HS2ST1, HSFX4, PDGFC, ISL1, MFAP2, HAUS1, EDNRA, STEAP4, KREMEN2, DSC2, PSKH1, PURA, SLC11A2, IFT25, PKP3, TFPI2, ZNF600, LTK, OR5D16, FGF5, USP39, EPHA8, PLXNB3, TADA1, UBE2S, MCPH1, IRGM, JUP, SLC38A1, SLC30A6, EMILIN1, SETD3, SKAP1, PSMD9, NEDD4, WNT5B, KCNQ5, RGMA, PTN, TREM1, PIK3CD, GSN, EFEMP1, RABGAP1, KAT2A, LATS1, PRSS2, FXYD1, GPR37L1, HLA-G, ZMPSTE24, HECW2, PAQR5, MMP2, TNFSF11, DYRK1A, OR9G9, MEIS2, LRRC15, FXYD6, DNM1L, PCDHA4, SH3BGRL, FAM170A, NAA15, TIRAP, MCOLN2, PTGS2, SH3RF1, OR2B6, MLYCD, TRIP4, GNB5, GRHL2, NLRP6, MIF, SCPEP1, LIG1, GDF9, PRKN, NUBP2, HEY2, PHOX2B, TMEM43, FIG4, SLC5A1, FBXO4, HEY1, MAP2K6, PLA2G10, RASGRP1, RAD54L2, RRM2B, SEMA3A, TCL1A, NEIL3, PTEN, FOXA3, DEFB115, KIF7, IL34, LCP2, XPC, PIK3C2B, PARP16, LOXL2, PTPMT1, NUGGC, FOXO1, CYP17A1, TARDBP, DRD3, PLXNB2, EXOSC3, LGALS9, PPIF, HPS6, MT1HL1, ITGA6, HMOX1, DFFA, TRAPPC9, CRIPTO, NANOS3, ECPAS, SLF1, PRKAG3, STYXL1, DDIT3, TXN, KLHL40, IFNA5, DKKL1, TOP2B, FXYD2, PKHD1, SLC30A10, GNMT, FEM1A, UCN, SYF2, IFT54, HPRT1, RGS11, SPHK1, GSTA1, ZNF365, TRIM13, KEAP1, MAP2K5, LOXL3, MED1, SLC4A10, DNTTIP1, PARK7, MYO1E, ULBP3, KMO, IFI27L2, TAF3, NANOGP8, P2RX7, SECTM1, H2AL3, SIPA1L3, OR2B11, MNX1, DCTN2, WASF3, PIK3R4, HIF1A, TRIM3, TPCN1, ZDHHC12, GRAMD1B, GRIPAP1, PUM2, PIRT, GPAT4, PRIMPOL, SYNPO, THPO, DYNLT5, SCRIB, HMGB2, KCNE2, JAG1, EML1, PNP, TGFBR1, PTPRT, PENK, TAP1, GPR52, RANGAP1, TFB2M, STK3, PPIL3, OR8A1, NUP155, DDX1, MT3, RARA, IL4, RIOK3, FGF8, GABRB2, GABRG1, PPIL2, NFIB, RNF149, P2RX3, MAT2B, SCN3A, S1PR2, KCNG4, TRA2B, LAMP2, SORT1, OXR1, DSCAML1, VPS8, ERC1, PSAT1, KATNAL1, LATS2, KIF3C, PKD1, METRNL, MTMR2, SV2C, NTF3, ESAM, RANBP2, PHLDB2, FZR1, KIF5C, TRPM2, PSEN1, RBL1, MAP3K10, IGF1, MDK, LHX1, DDT, FLNC, MAP3K1, EVI5, RPL26, MAPK7, SIRT3, HOXD4, NEUROG1, NKX2-5, TLR9, IMPDH1, DRC7, SPTBN2, KLHDC8B, TPSAB1, PARD3, NTRK3, VMP1, MESP1, NPR2, GUCA1B, EPN2, MCF2, KCNA1, FMR1, SBNO2, TBC1D10C, KRTAP4-1, EMC9, STARD4, GNPDA2, EIF2AK3, IRAK3, ROCK2, OSBPL2, KIAA1210, TEX14, DMPK, IL1RAPL1, PGM1, SOS1, FCN3, INTS10, SMARCC2, GADD45B, SRC, MAP2K4, PBOV1, PRKX, INHBB, TLR2, SOX10, ID3, SLCO1B3, SFRP1, MXRA8, HSP90B1, ENDOG, FLT3, RBM7, SPATA18, EFNA5, MCU, IFNA8, NAGLU, LRRTM1, SUPT5H, EPM2AIP1, SLC3A2, TARBP2, TBC1D22A, THY1, SLC22A12, STK24, MYH9, UBL4B, ERBB4, HSP90AB1, SIAH1, MIA3, MCOLN1, RARG, FCRL3, RAB34, IRAK1, VAX1, LRRC4, PSMB5, TUBB2A, SP5, ITGA2, TJP1, TAF5, RAG2, SLC12A8, ENPP7, SYK, TIMP3, KHDRBS1, ERFE, FRY, GRIN2D, FNTA, KLC3, NPPA, PAPSS1, SUPV3L1, MED6, VPS13B, UBE2NL, HES7, SYNGAP1, PLXDC1, LDLR, PLD3, GJC2, STMN2, MAP3K12, MYLK3, IL11RA, SLA2, XK, MTFP1, FBXW7, EEF1E1, NHLH2, MED17, WNT7A, DGKH, SNX19, SLC26A8, SALL2, RTN4RL2, PTGER2, NEFH, MPZ
